Gene lists read by software from the paper's tables and supplementary files (Rummagene). Names were converted to human gene symbols, whatever the organism studied; row order is not kept.

Genes (5): BCL2, ETS1, EZH2, GAPDH, NOTCH1
Column: main.nxml-Table_3-Antibody

Paper: PMC11327603
